Paper: PMC6497719
Gene lists read by software from the paper's tables and supplementary files (Rummagene). Names were converted to human gene symbols, whatever the organism studied; row order is not kept.

Column: 41598_2019_Article_43410.nxml--Gene
Caption: super mix, Bio-Rad for real-time quantitative PCR. The primer sequences are listed in Table **1**  Primers used for RT- and real-time PCRCLUHPPARrC/EBPαFABP4RPL13AUCP1CIDEACOX7A1GAPDHACAT1ATP5A1HADHAPCCAβ-ACTINPDHA1hCLUHhPPARrhALPhB2M
Genes (12): ACAT1, ATP5F1A, CIDEA, CLUH, COX7A1, FABP4, GAPDH, HADHA, PCCA, PDHA1, RPL13A, UCP1
